Source: Rummagene, which extracts columns of genes from supplementary tables. Genes are given as human symbols even where the study used another organism, and not in the table's order.

Genes (84): ATF3, ATF7, CREB3L4, CREM, E2F1, E2F2, E2F6, E2F8, EGR1, EGR2, EGR4, ELF2, ELF4, ELK1, ELK3, ELK4, ERF, ETS1, ETS2, ETV2, ETV3, ETV4, ETV5, ETV6, ETV7, FEV, FLI1, FOS, GMEB2, HES1, HES2, HINFP, IRF6, IRF9, JDP2, JUNB, KLF1, KLF10, KLF11, KLF12, KLF14, KLF15, KLF16, KLF2, KLF3, KLF4, KLF5, KLF6, KLF7, NFYA, NFYB, NFYC, PATZ1, REL, RELA, RFX2, RFX4, RFX5, RFX7, SP1, SP2, SP3, SP4, SP8, SP9, SPDEF, TCFL5, TFAP2C, TFAP2E, TFDP1, YY2, ZBED2, ZBTB14, ZBTB33, ZBTB7A, ZFP42, ZFP57, ZNF143, ZNF148, ZNF343, ZNF610, ZNF76, ZNF784, ZNF93
Column: Table_2.xlsx-motif_enr_pval01-motif_alt_ID

Genes (9): CAPN2, CREB3L1, IFNA2, IQGAP2, LRRFIP1, SIGLEC14, STK4, TNFRSF10D, YTHDC1
Column: Table_4.xlsx-selected_for_qPCR-geneName

Paper: PMC11295143
